Paper: PMC5153265
Source: Rummagene, which extracts columns of genes from supplementary tables. Genes are given as human symbols even where the study used another organism, and not in the table's order.

Column: opth-10-2433.nxml--Development_PK_Phase_I_metabolism
Caption: their inability to efficiently metabolize a drug (CYP deficits) and/or an immature blood–brain barrier (**Table 2**)  Differences in activity of hepatic drug-metabolizing enzymes in infants and childrenCYP1A2CYP2C9CYP2D6CYP2C19CYP2E1CYP3A4CYP3A7
Genes (7): CYP1A2 CYP2C19 CYP2C9 CYP2D6 CYP2E1 CYP3A4 CYP3A7
